Paper: PMC12230863
Source: Rummagene, which extracts columns of genes from supplementary tables. Genes are given as human symbols even where the study used another organism, and not in the table's order.

Column: HEM3-9-e70171-s001.pdf-1-PARP4
Genes (14): ANKRD36 ATAD3B CDC27 DGKZ GYPB LILRB3 MAP7D3 PARP4 PCMTD1 PTPN11 RHPN2 TIMCC TMBIM1 TNXB
